Gene lists read by software from the paper's tables and supplementary files (Rummagene). Names were converted to human gene symbols, whatever the organism studied; row order is not kept.

Genes (26): ADRB2, CPB2, F2, F5, FAS, FGB, IL10, IL13, IL1A, IL1B, IL1RN, IL4, IL4R, IL5RA, IL6, IL9, ITGA2, LTA, MBL2, MTHFR, NOS3, SELP, SERPINE1, TGFB1, THBD, TNF
Column: v1.xml-Table_1-Symbol

Genes (18): ADRB2, CPB2, F5, FAS, IL10, IL13, IL1RN, IL4, IL4R, IL5RA, IL6, IL9, LTA, MBL2, MTHFR, NOS3, SELP, TGFB1
Column: v1.xml-Table_4-Gene_Symbol

Paper: PMC2900538
